Paper: PMC12358289
Source: Rummagene, which extracts columns of genes from supplementary tables. Genes are given as human symbols even where the study used another organism, and not in the table's order.

Column: Table7.docx-0-TF
Genes (17): EGR1, ELF1, ERG, ETS1, HNF4A, MAX, MXI1, MYB, NRF1, POLR2A, RELA, RUNX1, RUNX3, RXRA, SPI1, STAT3, TBP

Column: Table7.docx-0-mRNA_1
Genes (5): KAT2A, TACC3, TPX2, VHL, WSB1

Column: Table7.docx-0-TF_1
Genes (16): BRD4, CREB1, E2F1, ETS1, KMT2A, MYC, NFYB, NRF1, RELA, STAT3, TBP, TBXT, TFAP4, USF1, YY1, ZNF384

Column: Table2.docx-0-Hypoxia_related_genes
Genes (122): A4GALT, ABCC4, ABHD12, ACKR3, ACLY, ACOT7, ACTR5, ACYP1, ADCK2, ADORA2B, AHSA1, AK4, AKAP12, AKR1B10, ALDOA, ALDOB, ALDOC, ALG6, ALKBH2, AMPD3, ANAPC4, ANGEL2, ANKZF1, ANXA2, APOO, ARID3B, ARV1, ASNS, ASPM, ATF3, ATP5MC1, ATP7A, ATRIP, AURKA, AURKB, B3GALT6, B4GALNT2, BANF1, BCAN, BCS1L, BGN, BHLHE40, BIRC5, BIRC7, BLM, BNIP3L, BRI3BP, BRS3, BTG1, BUB1B, CA12, CA5B, CACYBP, CAD, CASP2, CASP6, CATSPER1, CAV1, CAVIN1, CAVIN3, CCDC138, CCDC14, CCN1, CCN5, CCNA2, CCNB1, CCNF, CCNG2, CCNO, CCT5, CDC123, CDC20, CDC25A, CDC25C, CDC7, CDCA2, CDCA3, CDCA4, CDCA7, CDCA8, CDK5, CDK6, CDKN1A, CDKN1B, CDKN1C, CDKN3, CDT1, CENPA, CENPB, CENPE, CENPF, CENPI, CENPK, CENPM, CENPO, CEP55, CHAF1A, CHAF1B, CHCHD3, CHEK1, CHRNA5, CHST10, CHST2, CHST3, CIP2A, CKAP2, CKLF, CKS2, COL5A1, COL7A1, COPS6, CP, CPSF6, CRYBB2, CSE1L, CSRP2, CSTF2, DARS2, DCK, PGAM1, PGM1, POLR1G

Column: Table2.docx-0-Hypoxia_related_genes_1
Genes (120): PGM2, PHF14, PHF19, PHF21A, PHKG1, PHLDA2, PIK3IP1, PIM1, PIR, PITX1, PKLR, PKP1, PKP4, PLAC8, PLAUR, PLIN2, PLK1, PNCK, PNRC1, POLA2, POLE2, POLG2, POLQ, POLR2L, POLR3K, POP1, PPARGC1A, PPFIA4, PPIH, PPP1R15A, PPP1R3C, PPP1R3E, PRC1, PRDX5, PRICKLE4, PRIM1, PRKCA, PRR11, PRR7, PSME3, PSPH, PUSL1, PYGM, RACGAP1, RAN, RANGAP1, RBM15B, RBM45, RBPJ, RCC2, RCN2, RCOR2, RDH13, REXO4, RFC3, RFC4, RFWD3, RFX5, RHOQ, RPIA, RPUSD1, RRAGD, RRAS, RRM1, RRM2, RRP15, RRP7A, RRS1, RUVBL1, S100A4, SAAL1, SAC3D1, SAP30, SCARB1, SDC2, SDC3, SDC4, SDF2L1, SELENBP1, SETMAR, SKA1, SKA2, SKP2, SLBP, SLC22A5, SLC25A1, SLC25A19, SLC2A14, SLC2A3, SLC2A5, SLC37A4, SLC38A6, SLC46A1, SLC5A6, SLC6A6, SLC6A8, SLC7A11, SLC7A6, SMTN, SNRPC, SNRPD1, SNRPF, SOX18, SPAG4, SPC25, SPIN4, SQLE, SRPX, STBD1, STC1, STC2, STRBP, STX10, STXBP5, STXBP6, SULT2B1, TACC3, TAF4, TAP2, VEGFA

Column: Table2.docx-0-Hypoxia_related_genes_2
Genes (121): BLTP2, HACL2, IER3, IGFBP1, IGFBP3, ILF3, INHA, INTS3, IRS2, IRX3, ISG20, ITGA5, ITGAE, JMJD6, KAT2A, KDELR3, KDM3A, KIF20A, KIF20B, KIF23, KIF2C, KIF4A, KIF5A, KLF6, KLF7, KLHL24, LALBA, LARGE1, LBR, LDHC, LOX, LRP11, LRP8, LSM4, LXN, LYAR, MAD2L1, MAFF, MANEAL, MAP3K1, MCM2, MCM3, MCM4, MCM5, MCM6, MCM7, MCRS1, MCTS1, MED10, MELK, METTL13, METTL3, MIF, MIIP, MRPL24, MRPL52, MRPS17, MRPS23, MRTO4, MSH2, MT1E, MT1X, MT2A, MTG1, MXI1, MYH9, NAE1, NAGK, NBEAL2, NCAN, NCAPD2, NCAPG, NCKIPSD, NCOA5, NDC80, NDST1, NDST2, NEDD4L, NEDD8, NEIL3, NEK2, NFIL3, NFXL1, NHP2, NME1, NOCT, NOL11, NOL3, NOP56, NQO1, NR3C1, NUAK1, NUF2, NUP107, NUP155, NUP188, NUP37, NUP42, NUP62, NUP85, NXT2, P4HA1, P4HA2, PA2G4, PALLD, PAM, PAQR4, PARP1, PBK, PCK1, PCNA, PCSK9, PDGFB, PDK3, PDSS1, PFAS, PFDN6, PFKFB3, PFKL, PFKP, PGAM2

Column: Table2.docx-0-Hypoxia_related_genes_3
Genes (97): ACE, ADAM17, ADM, AKT1, ALKBH5, ANGPT2, ANGPTL4, BAX, BCL2, BDNF, CAMK4, CASP9, CCL2, CCN2, CITED2, COL1A1, CREBBP, CUL2, CXCL12, CXCL8, CXCR4, CYB5R3, DDIT4, EDN1, EGFR, EGLN3, EGR1, ELOB, ELOC, EPOR, ESR1, FAM162A, FGF2, FLT1, HIPK2, HK2, HMOX1, HSP90AA1, IFNG, IGF1, IL1B, IL6, INS, JUN, KDR, LDHA, LEP, LRP5, MAPK1, MAPK14, MAPK3, MAPK8, MDM2, MGARP, MMP2, MMP9, MYC, NDP, NDRG1, NFE2L2, NFKB1, NOS1, NOS2, NOS3, NOTCH1, PDK1, PFKFB4, PGF, PIK3CG, PSMA7, PTEN, PTGS2, REST, RHOA, RORA, RWDD3, SDHB, SERPINE1, SESN2, SIAH2, SIRT1, SLC2A1, SOD1, SP1, SPP1, SRC, STAT3, TGFB1, TH, THBS1, TIGAR, TLR4, TNF, TWIST1, VEGFC, VHL, XDH

Column: Table2.docx-0-Hypoxia_related_genes_4
Genes (121): DCLRE1B, DCN, DCTPP1, DDIT3, DDX41, DEPDC1, DEPDC1B, DHDH, DHX9, DKK1, DLGAP5, DNAJB11, DNAJB6, DNAJC9, DNMT1, DOLK, DONSON, DPYSL4, DSCC1, DTL, DTNA, DUS1L, DUSP1, DUT, E2F2, ECT2, EDN2, EFNA1, EFNA3, EME1, ENO1, ENO2, ENO3, EPDR1, ERO1A, ERRFI1, ESCO2, ETS1, EXO1, EXOSC2, EXOSC8, EXT1, F3, FAM111A, FAM111B, FAM13A, FANCB, FANCG, FANCI, FASN, FBP1, FBXO5, FDPS, FEN1, FERMT1, FHL3, FIBCD1, FKBP14, FLVCR1, FN3KRP, FOS, FOSL2, FOXD1, FOXM1, FOXO3, FOXRED2, FSCN2, FTSJ3, G6PD, GAA, GADD45B, GALK1, GALR2, GAPDH, GAPDHS, GBE1, GCK, GCNT2, GINS2, GINS3, GINS4, GLRX, GMNN, GNB1L, GNPDA1, GPC1, GPC3, GPC4, GPI, GRHPR, GTF3C2, GYS1, H2BC21, HABP4, HAS1, HASPIN, HCFC1, HDAC1, HDAC4, HDLBP, HELLS, HEXA, HK1, HLA-G, HMBS, HMMR, HNRNPA1, HNRNPA3, HOXB9, HS3ST1, HSPA14, HSPA1A, HSPA1B, HSPA4, HSPA5, HSPB1, HSPH1, IDS, PGK1, RUMY4, SACK1D

Column: Table2.docx-0-Hypoxia_related_genes_5
Genes (102): ARNT, BNIP3, CA9, CASP3, CCN5, CREB1, CTNNB1, DNAAF10, DYNLT2B, EGLN1, EGLN2, EP300, EPAS1, EPO, HIF1A, HIF1AN, HIF3A, HIGD1A, HIGD1B, HIGD1C, HIGD2A, HIGD2B, HILPDA, HYOU1, MTOR, P4HTM, SETD2, TARBP1, TBC1D7, TCHP, TES, TFCP2, TGFB3, TGFBI, TGM2, TIGD5, TIMELESS, TIPARP, TIPIN, TKTL1, TLE6, TMEM201, TMEM45A, TMEM45B, TNFAIP3, TNFRSF21, TOP2A, TOR3A, TP53, TPBG, TPD52, TPI1, TPST2, TPX2, TROAP, TSEN2, TSEN54, TSPAN8, TTC13, TTF2, TTK, TTL, TUBA1A, TUBB6, TUFT1, TUSC2, TXN, TYMS, TYSND1, UBE2T, UBL4A, UCN2, UGP2, UHRF1, USP1, USP39, VEGFA, VLDLR, WDR12, WDR4, WDR54, WFS1, WSB1, XPNPEP1, XPO1, XRCC3, YEATS2, ZFP36, ZMYM1, ZMYND19, ZNF114, ZNF142, ZNF165, ZNF232, ZNF292, ZNF30, ZNF416, ZNF503, ZNF512B, ZNF518A, ZSCAN16, ZWILCH

Column: Table5.docx-0-mRNA
Genes (5): FANCI, KAT2A, TACC3, TPX2, WSB1

Column: Table6.docx-0-RBP
Genes (18): ALYREF, DDX3X, ELAVL1, FUS, G3BP1, HNRNPC, HNRNPK, PTBP1, RBFOX2, RBMX, RNPS1, SRSF1, TARDBP, U2AF1, U2AF2, UPF1, YTHDC1, YTHDF1

Column: Table6.docx-0-RBP_1
Genes (20): ALYREF, DDX3X, ELAVL1, FUS, G3BP1, HNRNPC, IGF2BP1, IGF2BP2, IGF2BP3, LIN28B, RBFOX2, RBMX, RNPS1, TARDBP, U2AF1, U2AF2, UPF1, YTHDC1, YTHDF1, YTHDF2
